Paper: PMC13720153
Source: Rummagene, which extracts columns of genes from supplementary tables. Genes are given as human symbols even where the study used another organism, and not in the table's order.

Column: 42003_2026_10614_MOESM4_ESM.xlsx-Supplementary_Data_4-Supplementary_Data_4_The_source_data_of_Figure_2f_g_h
Genes (386): CYCS EEF2 RFC5 SFT2D1 A1BG MAPDA MIEN1 ATG14 MRPL32 PRMT1 MAK16 DDX39A EIF3J EID3 RNF20 PRPF38B EAF1 PHF5A EZR NOSIP PPIB LRRC59 BAK1 ASNSD1 RPN1 AASDHPPT NDUFB7 ARL8B PSMC6 CCDC126 GPNMB RNASET2 SLIRP RAB11A MRPL17 MRPS24 POMP EIF3D RPL14 NUP155 GNS NDUFAF2 SAMD1 CERS4 RPE RRAS PSMC5 LIN28B RNGTT DDX5 RPS5 ARLN MCPH1 MRPL50 LPAR2 GSTO2 MPV17L2 EIF3L GADD45GIP1 CBFB DIAPH1 PSMA5 RRP9 SLC35B1 SF3B5 PIGH PPP2CA IGF2BP1 CDCA2 FUT3 ARID3B LSM3 SERF2 GLS PIK3R4 MYO1E EPS15L1 ATP13A1 CPSF6 CPPED1 COX8C C5orf22 LARP4 MKI67 SEC61A1 CHORDC1 RPS29 PSMA3 RUVBL2 CRLF3 CAB39L KDELR2 IDH1 RANBP3 HMGA1 RPL6 PEBP1 IFI30 NUP62 DYRK2 PLIN3 P4HB BCL10 NAALAD2 GEMIN7 ILK CTDSPL2 ELP3 EXTL2 NAB1 LEPROTL1 NSRP1 ASPSCR1 CCNC BTG3 IDO1 NAA25 MAP3K4 ATF7IP2 IREB2 KCTD10 DDIT3 RPL36AL LENG8 ARPC3 PPIA NR2C2AP EDC3 INO80 KPNA3 PIK3CB CYB561 SAFB MORF4L1 NCLN PA2G4 MRPS14 KNSTRN CCT5 BBS4 DIS3L NPLOC4 CCDC172 CDKN2AIP CCDC47 EIF4A3 SATB2 DNMT3L RPL4 IFT20 MKRN1 MRPS30 MRPL15 MRPL36 BRMS1L ALKBH7 PLCD1 SLC30A7 NUP153 FAM8A1 PKM GNAT2 CAAP1 SLC7A2 CNN3 BABAM1 GPN3 RFC3 EIF2B1 RASA2 RASL11A LZTFL1 DUSP5 BRIX1 SLC20A2 IK IGFBP6 FBXL20 RPS16 GCHFR CDPF1 ANO10 CRBN GTF2B KCTD9 CCDC12 POLR1D SFR1 RAB11FIP1 PSMD8 NAF1 RPL37 ALKBH1 CD63 DPYSL2 OXSR1 NPM1 INTS6 CRKL RAP1GDS1 PAF1 HNRNPD NDUFV2 CCT6A RAN NDUFS6 GNG5 OSBPL11 PSME1 MAFG CBLL1 PRPF31 PSMA6 ANKRD37 NELFCD MTIF3 PSMA4 FAXC BRAP DYNLT1 LASP1 RRP7A IFNGR1 PRKD2 C19orf73 FTSJ3 LIFR RAD18 FAM32A RPL19 DLL3 PPTC7 POLE2 DDA1 ARFIP2 SLC7A6OS DNAJB1 NABP1 LMO4 DUS3L DMWD NABP2 MAP3K13 MRPL54 COMMD9 CENPM CCT2 MRPL18 CCDC137 KATNA1 CALM3 PIGP PRKCI HMGB1 CNOT7 AGFG1 NRG1 FN1 KAT7 KPNA2 BCDIN3D ARL16 GTSF1 NUP107 GCH1 EEF1B2 GCAT MRPL34 ATF1 PGM3 DPP8 RPF1 DDX51 POLR3H MATR3 SLC5A5 CS RMDN3 MARS2 RMND1 POLDIP2 DIP2B PHOSPHO1 PSMD6 GTF2H3 RPL41 RPTOR GTF3C3 PFDN1 DAZAP2 NISCH GINS4 MYH9 MFAP1 CYTH1 GRSF1 GOSR2 CWC22 NDUFA2 DNAJC25 EGLN2 EBPL LARP1B MAPK1IP1L RARS2 CACTIN GNA11 PSMA2 MRPL10 GPS1 IGF2BP2 DUSP3 PET100 MRPS31 RACGAP1 BLM SHQ1 RBM19 MYL6 NPEPPS SEC61G RNASEH2A CXADR SEC11A EDEM3 INTS9 RAB7A LSM1 RPS27L DCTN2 ORMDL2 PRUNE2 ORMDL1 SMARCA4 MMADHC ING2 C12orf76 HNRNPA1 EIF2B2 KDM4C MOAP1 RPP30 PURB EP300 ASAH2B RAB5A NME7 GTF2A2 AP2S1 NUP50 GOSR1 RPL21 ABT1 LSM6 GUSB CDK1 KRABD1 E2F4 CINP CHCHD4 PLA2G15 BZW2 NSUN2 FCF1 CSNK1D CERS5 HEATR3 NLE1 BAG4 MRPL27 FRMD4B CNEP1R1 ANAPC10 MALSU1 MMAA FOXO1 ASF1B CNFN ALKBH8 FBXO22 SKA2 BIN2 NUDT6 GNL3 PPM1N ETV5

Column: 42003_2026_10614_MOESM4_ESM.xlsx-Supplementary_Data_4-Unnamed_1
Genes (476): CAPRIN2 ATP10D SHISA3 ERLIN1 GPR158 KDM1A SOCS4 ZYG11A DYDC1 ZNF618 YPEL2 ZNF12 FUCA2 FRG2C SUPT5H NCALD SUB1 NEFH ZNF44 PDE6C ZNF136 TMED4 CPED1 ADAMTS1 ZRANB2 SUPT20H RXRA MGAT4A SNW1 GNAI1 TRIM16 SIX1 CCDC157 GRIK4 TOP2B TMF1 DNAH6 TUG1 SMIM11 PTCH1 KIF21A RSAD2 CDK15 SLC1A4 TBC1D1 TOX PEX1 EMCN ROS1 NAV3 RFPL1 SUPT3H ZNF649 FAF1 NLRP5 VMA12 ZNF823 SMC3 SRI ZDHHC23 RAB27B SPC25 PTN ANKRD30A TM2D2 FFAR4 EIF4ENIF1 CCDC148 KRCC1 XRCC4 TAAR8 ZNF638 TBCEL CAST GRIK2 SIX3 TANK CHEK1 CPLX4 ASCC3 ZBBX RAB3IP CADPS2 TRMT10A SOAT2 TIGIT PES1 GJD2 MDM4 ANKRD18B ZNF25 SAMD12 RMDN1 TDRD7 TAPT1 MYO3B ITSN2 STARD3NL CEP152 WDR73 SGMS2 TRIM14 SMIM15 CYP2C19 SECISBP2L ZNF382 SSB CDK8 TMEM208 SPRYD7 ITGA6 POU3F3 DYSF TRIM51 PKD1L2 ST8SIA1 ZNF667 YLPM1 ARAP2 GNB4 SIX4 ZNF578 SNRPD2 KIF2A NEDD4L ZNF85 RHOBTB3 YKT6 GALNT12 ZFYVE19 LDB2 TRA2B ABI3BP BARX1 CEP290 VAPA HOXD8 RSPO2 POLL SLC22A11 SS18L2 MIPOL1 PRR16 EBF1 DMXL1 SLC7A9 ZFHX3 FAM227B ATM TNRC6B ASTL TINF2 ZNF700 JAZF1 AXDND1 ZNF584 UPF1 STYX AKT3 PLEKHM2 SLCO1B1 WARS2 ARID1A CGN OPALIN HOXD12 TPBG GABRR3 RYR3 LEF1 CAV1 DTWD1 ZNF236 RPS6KC1 ZNF83 MIXL1 SMIM7 CEP68 PATL1 CCDC146 BTRC IQUB WAC OSBPL9 LMBRD1 ZNF506 RBBP8 CDC45 ZNF736 TGFBR1 PTRHD1 ZNF207 TJP1 ABCB4 DQX1 DPY19L2 SYT16 GREB1L RTN4 AKAP1 PAEP TNPO2 PCSK5 ZNHIT6 PARD3 SMYD5 TCF7L1 GDF7 SOX5 SMAD7 LRBA HOXD13 ZNF622 ZNF566 ZNF664 SMNDC1 FBLN7 TM9SF3 SLC25A13 USP34 KLHL5 SEMA3A CDC42BPA ZNF473 ZCCHC14 TPRX1 ZNF181 DTWD2 TOP2A PTPN18 FNBP1L UNC13C USE1 DMTF1 SRP14 TSPAN13 FAABTP TRIM43 CNOT11 WDR35 THAP1 TMEM41A TIMM50 CSGALNACT2 NPL TIPIN TRNT1 ZNF28 USP47 MIB1 DCDC2 ING3 MALT1 PPP3R1 CDK14 MORN5 COG5 SEMA4G UXS1 PTPRF EIF2AK3 SPCS3 PFKP SNAPC3 CCDC28B ARHGAP21 XRCC6 SMG8 FASTKD4 ASAP2 PDE3A COL5A1 TMED2 DCLK2 EFNB2 DAPP1 RAPGEF1 ASPHD2 KIF26B TCERG1 TRAF6 VPS29 RGS7 NDRG1 TAF2 TRIM43B ZBTB2 ANO6 VAPB ALMS1 USP29 ZNF570 TSTD2 ANKRD26 VTI1A TMX1 GGPS1 VTCN1 SACK1B SOX11 ZNF844 RASL10A RAB3GAP1 NUCKS1 OLFM1 ANKRD36 TACO1 ZSWIM7 SFT2D3 LGALSL ZFPM2 RAB39A YIPF2 CD200 PRPF19 PLAC9 RAPGEF5 EIF2AK2 CPQ ACTR2 PON1 TMEM209 FAM135B TRDMT1 MTR ELK3 XRCC1 SLC31A1 SYNGR2 C3orf52 LAD1 PGCKA1 TRPS1 ZNF574 PARP1 MAL2 WDR7 ZNF300 CDKL4 SERTAD2 KCTD1 ZNF600 GTF2A1L HEMGN AP1AR SPCS1 SMOX SPAG5 RCAN2 BSPRY RIIAD1 ZBTB1 CAMK1D ZEB2 TNFAIP1 TPO MTMR3 GABRG2 CYP1B1 CPN1 AGPS ARHGAP12 EXOC4 TAF10 IPO13 SLC35A5 SNAPC5 PI4K2B SRSF2 ZFR2 PCDH7 MAP1LC3C UMPS DHRS7B IDE RASA1 ITPR2 RAPGEF6 ZDHHC4 WSB1 TRHDE PTCHD3 KIAA0319L ZNF850 IPO8 SNX27 SPOP RFPL2 EML6 ZNF770 STT3A UTP3 PXDN MSH2 PRPF4 VTI1B TIFA CSRP1 PPIP5K2 SYT2 KLHL41 UBA3 CEP120 TECTA USP45 SP110 TIMD4 GNPDA2 PCLO PPP2R2B AMBP ZNF101 ZNF438 GNPAT LIMS2 UBL7 ANKRD7 ZYG11B PLXNA2 ZNF709 CCDC18 USP13 ID2 SMAD2 OPA1 WDR19 SETX UBE2E3 FANCM BCAS3 ZNF735 EGLN1 MPP7 PPP1R9A STX6 PPP1R3A ARB2A MICAL2 FNIP2 GFPT1 TAF7 WNT3 UBE2D2 PIP4K2A S100PBP COCH ETV1 SRGAP1 SUMO3 STXBP1 FZD7 ZNF407 DCC TMED3 STXBP5 NTRK3 PEG10 ZNF227 ZCCHC4 ZBTB43 NLGN1 GALNT14 TEX14 WDR11 RUNX1T1 SFTA3 TMEM167B ANKIB1 YIF1B UTP6 CUL5 TIPARP TMEM214 CCDC91 TRIM6 NCF2

Column: 42003_2026_10614_MOESM4_ESM.xlsx-Supplementary_Data_5-Supplementary_Data_5_The_source_data_of_Figure_4c
Genes (53): UTP15 NDUFB11 BRMS1L SACK1D BRAP ANKRD37 RB1CC1 SLC35F2 GABARAPL1 NOP58 BRMS1 DNAJB1 PHAX DBR1 TIMM50 SEC61A1 DIS3 NOC2L PRPSAP1 ZNFX1 MRPL21 PPIL3 SUPT5H NHP2 SLC5A5 UBE2C MZT1 NACA POLR1C PSMB1 HNRNPAB RAB5A PIGH ATP6AP2 PLIN3 ZNF100 SMOX SUPT4H1 ZWINT FBXO5 PHF5A MRPS30 MRPL17 CCDC12 PTMA LUC7L2 PRELID1 AZI2 UBE2V2 SDHD SNRPD2 POLR3H CLK1

Column: 42003_2026_10614_MOESM4_ESM.xlsx-Supplementary_Data_5-Unnamed_1
Genes (72): MRPL14 ATG12 EIF4E TGOLN2 KIN RPF2 MYL6 G2E3 ZFYVE19 EIF4A1 RPL3 NDUFA1 METAP1 EAPP UPF3B TRIML2 RHOXF2B CCNE2 ARHGAP11A RBM28 BTK NOL10 YTHDF3 HNRNPF MYC RGS10 GLRX3 NANOGNB TAF1D ABCF2 HBS1L CWC15 XRCC6 PAPOLA TMEM126A UTP3 RNMT LDHB HOXC10 EZH2 GOLT1B C2orf69 GTF2A2 RAN EIF4G1 MRPL27 IFRD2 GLUD1 SLC34A2 INO80C E2F6 FAM133B BAG5 SNRPB TRAPPC6B TMEM33 NANOG CFL1 RPL34 UTP18 MKI67 MAD2L1BP SETD5 PTP4A1 AMD1 PFKFB3 PIK3C3 MYL12B MRPL53 GLS DPM1 SOX2

Column: 42003_2026_10614_MOESM4_ESM.xlsx-Supplementary_Data_5-Unnamed_2
Genes (68): BTAF1 CFL1 GLS EIF3D NUFIP1 NOL7 GTF2E2 RGS10 LUC7L2 YTHDF3 SOX2 ATG12 AMD1 LDHB PIK3C3 MRPL14 PAPOLA ADNP ATP1B3 RPL34 MYC MRPL27 MKRN1 TMEM126A HIPK3 RAN EIF4E TAF1D IFRD2 NANOGNB REST NANOG METAP1 HNRNPF DPM1 RARS2 TGOLN2 RPF2 CPSF6 C8orf33 GOLT1B MRPL53 KPNA2 MYL6 EIF3J BAG5 CD63 TOMM22 RPL3 VAPA EAPP MYL12B NOL10 GTF2A2 ANXA5 ATG16L1 CWC15 HOXC10 CHD1 UTP3 MKI67 HNRNPD NUSAP1 SETD5 BTK EIF2S1 XRCC6 SNRPB

Column: 42003_2026_10614_MOESM4_ESM.xlsx-Supplementary_Data_5-Unnamed_3
Genes (55): HNRNPAB NDUFB11 RAB5A GABARAPL1 PPIL3 GINS4 PTMA SEC61A1 MRPL17 SUPT5H MRPS30 UTP18 PRELID1 RB1CC1 NOP58 AZI2 AZIN1 UTP15 NOLC1 NACA SLC35F2 TIMM50 TSR1 NHP2 PSMA1 SNRPD2 ARL8B MZT1 FBXO5 SLC5A5 DIS3 PIGH SMOX PHF5A HBS1L FBXL3 POLR3H PNO1 ZWINT ATP6AP2 CCDC12 UBE2C CISD1 DNAJB1 METTL4 POLR1C BRMS1L CCT7 RBM19 ZNF273 PRPSAP1 DNAJB6 UBE2V2 BRMS1 ZNFX1

Column: 42003_2026_10614_MOESM4_ESM.xlsx-Supplementary_Data_7-Supplemental_Data_7_Human_transcription_factors_The_source_data_of_Figure_5c
Genes (8): KLF17 KLF1 ZNF416 PAX3 IRF1 IRF3 E2F3 IRF2

Column: 42003_2026_10614_MOESM4_ESM.xlsx-Supplementary_Data_8-Supplemental_Data_8_Human_transcription_factors_The_source_data_of_Figure_5d
Genes (1219): ZSCAN21 GATAD1 ZNF737 ZNF776 HOXA6 HOXA11 BCL6 LHX3 ZNF511 IRF3 HOXC13 NKX2-2 CEBPA ZNF875 ZMIZ1 SIM2 ETV1 ZFP37 MBD2 NFE2L3 MYCN ISL2 KLF7 ELF3 ZNF12 IRF8 GATA5 E2F8 CAMTA2 ZNF544 WT1 RFX3 ZNF558 E2F6 ZSCAN31 GMEB1 PRDM4 GCM1 RUNX3 LHX1 ATOH1 ZNF595 GBX1 ZBTB8A LHX9 ZNF425 HOXB13 ZNF674 FOS ZNF627 LHX8 POU1F1 ATF4 KLF11 HNF1A MXI1 BATF ZNF337 ZFHX2 ZBTB6 ZNF283 HIF1A ZNF225 DBP ZNF624 WIZ FOXP3 IRX4 KLF10 UBP1 ERF ZNF354B NCOR1 TBX22 PRDM1 KLF13 CDX2 ZNF224 DLX3 RORA ZNF540 ZFP28 BCL11B TCF12 HDX TCF7 KLF6 ZNF222 ZNF449 NKRF TGIF1 ZNF516 ZNF846 ZNF324B ZNF335 SOX21 ZBTB25 SFPQ ZNF879 FOXF1 ID3 GRHL3 TFCP2 ZFP91 HMG20B ZBTB10 MIER1 ZNF248 HES5 ZNF71 DMBX1 MYNN CLOCK HNF4A MAFK HNF1B RFX5 MAX NR1I2 PROP1 BMAL1 ZNF484 GBX2 ZNF280C FOXJ2 POU4F1 GABPB1 ZNF548 ZKSCAN8 FOXO1 ZNF860 ZNF398 ZNF440 ZNF362 TBR1 PAX6 SNAPC4 ZNF774 ZNF530 SMAD3 ZNF675 SIX4 ZNF784 AFF1 KHSRP ID2 MAZ NFE2 PBX4 NCOR2 ZNF654 NFRKB ZNF496 ETV6 TGIF2 ZNF354A SOX8 NFYA FOXC2 OVOL3 NKX2-8 ZNF765 ZNF529 ZNF560 MZF1 TFAP2C HOXD13 ZKSCAN2 ATF2 ZFHX4 ZFP90 ZNF669 ETS1 HOXD4 ZNF41 ZBTB35 ZNF350 ZNF331 PKNOX2 THRA ARID1A ZNF614 TCF25 NKX2-4 TFE3 CDC5L KLF5 SNAI2 ETV5 SMAD7 ZNF189 ZNF480 CREB3L4 ZNF565 ZFP1 PIAS1 ADNP HHEX FEV ZBTB33 CREB3L1 LYL1 SCRT2 ZNF502 KLF14 MYB ZNF407 ZNF649 MYRF DLX6 ELF1 DLX5 ZSCAN16 SOX3 ZNF652 ELK4 ETS2 NANOG ZNF317 ZNF236 PAX7 HMG20A KLF15 JARID2 SOX15 ZNF180 ZFHX3 STAT1 HOXB2 ZNF592 SMARCC2 ZNF329 ZNF282 FOXK1 AIRE MEF2D ZBTB17 CENPT HLX DLX1 SP4 ZNF527 ZNF665 OSR1 ZNF84 RXRB ZNF25 KMT2C PLAGL1 STAT4 TBX21 RREB1 POU4F3 NFATC1 ZNF605 HOXB1 ELF5 ZNF490 ZSCAN9 ELF2 ZNF600 ZBTB5 ZNF430 ONECUT1 ZNF512B TCF3 ZIC2 TFAP2A RARB SOX9 YBX1 ZNF417 ZNF740 MYT1L ZSCAN20 JUN EVX1 ZNF77 ZBTB44 BATF2 SOX12 ZNF384 ZNF563 ZNF442 GTF2I ARX PAX1 ZNF622 STAT5B NR4A3 ZNF217 SREBF1 HIC1 ZNF764 TBX5 CDX1 ZNF501 TCFL5 DMRT2 ZNF705G ZNF404 NKX1-2 OLIG2 ARID4B ZNF792 NR1H2 ISL1 ZNF92 FOXL2 ZNF799 LHX2 SP2 HMGXB4 ZNF44 ZNF441 ZNF664 IKZF2 ZNF445 SP1 ZNF677 ZFP36L1 E2F4 IRF4 NFIL3 JUND CASZ1 HOXA4 ZNF140 ZNF555 HOXB3 NFXL1 ZSCAN5A HIC2 ZNF426 E2F5 ZNF579 ZNF93 DUX4 ZNF75D ZNF507 BHLHE41 KLF16 ZIC4 PATZ1 ZNF354C ZBTB18 ALX3 OTP TBX19 ZNF671 IRF5 PRDM12 PPARA UBTF TRPS1 HOXD3 XBP1 ZNF423 ZNF264 IRF7 CREM BBX SOX14 TERF1 ZFP64 HOXC11 SPI1 SOX17 VDR NFAT5 RBPJ HSF2 ZNF704 SHOX MAFG ZNF641 OSR2 ZNF623 SP100 ESR2 DLX2 ZNF232 MLXIP L3MBTL4 TF YY1 ZNF24 KLF12 DACH1 NFYB HIVEP2 ZNF7 SATB2 DDIT3 ZNF155 RUNX2 VAX1 MEOX2 CEBPG ETV4 SMAD5 PTF1A ETV3 ZNF467 ZNF366 ZSCAN23 CAMTA1 ZNF160 ZNF10 SOX7 MSX2 ZNF138 VSX1 ZNF581 EPAS1 NFATC3 SNAI1 STAT2 BHLHE40 HESX1 ZSCAN5C ZNF613 NFATC2 HOXA9 STAT3 ZNF513 IRF2 ZNF132 ZSCAN22 ZNF383 ZNF479 NPAS2 ZNF611 SMAD4 HOXB9 CENPA NKX2-5 ZBTB16 HMX3 ZNF547 ZNF181 SOX1 USF1 ZFP57 ZNF3 HOXB7 PRDM14 BACH2 HIVEP1 MBD4 PRDM9 SCRT1 ZNF491 MNX1 KLF17 EGR3 ZBTB7B EN1 ZNF621 ZNF782 CSDE1 ZNF197 DLX4 CEBPE LHX4 MYOG ZNF37A GRHL2 TP53 ZNF660 NR2C2 SOX5 NFKB1 FOXO3 ZNF45 BCL6B ZNF281 LRRFIP1 NFIX CREB1 ZEB2 NME2 ZFP3 ZNF454 BARX2 MTF1 ESX1 ZNF616 ZNF101 RBAK TBX4 PAX8 ZNF28 KLF2 ZBTB24 NR4A2 ZNF69 NRF1 STAT6 EGR4 FIGLA VAX2 ZNF713 HAND1 ZIC1 TOX GLI3 ZNF585A ZNF570 CTCFL HMBOX1 IRX1 PRDM6 POU4F2 SSRP1 PBX1 NFIA L3MBTL1 WDHD1 TLX2 MTA3 ID1 TWIST1 SRF HES7 FOSL2 HOMEZ ZNF564 ZNF57 MXD4 MITF CBFB NFE2L2 ZBTB4 NR0B1 ZNF574 NKX2-3 ZNF175 ZNF682 RAX2 LEF1 TFEB SOX6 ZKSCAN1 MSX1 FOXI1 FOSB ZNF436 ZNF573 ZNF324 SON PDX1 ZNF124 PAX2 MSC ZNF257 IRX5 ZNF30 E2F2 E2F3 IRX2 SOX30 SRY FOXM1 USF2 ZNF485 NEUROD1 ZNF692 FOXJ3 ZNF26 ZNF697 ZNF316 ZNF391 TCF7L2 TCF7L1 SIX5 ZBTB48 RFX1 ZNF562 FOXE1 ZNF211 PRRX2 ZNF8 ZSCAN4 THAP4 MYBL2 HES4 PPARD MEIS3 HES6 SPDEF UNCX NR5A2 GZF1 ETV7 ADNP2 ZNF789 ZNF16 ZNF543 ALX4 RELA GMEB2 ZNF133 ZNF300 RFX7 PURA AR ZBTB21 NFIB ZNF626 ZIM2 ZNF207 ZHX2 ASCL2 HMGA1 ZNF483 THAP1 SREBF2 TEAD3 TBX18 ZNF768 ZNF22 PIAS3 HOXA7 ZNF221 RCOR1 MIXL1 FOXJ1 FOXN3 GATA4 MTA2 FOXD2 HOXD1 SPIB OTX1 ZNF2 CRX PRDM15 GATA1 FOXA2 NR1I3 RFX2 MYF6 CEBPB GATA2 ZNF33A GFI1B ZNF747 ASCL1 ZNF808 FLI1 EBF3 GTF3A TCF19 MAF ZNF91 EGR2 NFYC ZNF706 ZBTB20 REPIN1 ZNF582 ZNF182 ZNF416 PAX4 ESR1 TTF1 BATF3 ZBTB14 MNT ZSCAN2 ZNF18 ZNF438 ZNF143 RXRG PRDM10 MECOM EN2 RARA MAFF HOXC6 ZNF17 ZNF561 HMGB2 HOPX FOSL1 JAZF1 SMARCA1 ZBED5 ZNF777 ZNF644 TBX1 ZNF254 ZNF304 ZIC3 ESRRG ZNF322 ESRRA NKX6-1 ZNF510 SMAD2 ZNF146 HBP1 HOXB8 GLIS2 ZNF267 SMAD1 NRL ZNF492 ZNF707 ZNF662 MBD3 ZNF74 ZNF292 ISX IRX3 TSC22D4 ZNF730 RFXANK HSF1 ZNF571 SALL1 TEF SIX6 GLIS1 FOXO4 ZNF260 TEAD2 ZNF394 ZNF318 REST ZNF736 FOXA1 TEAD1 SMARCE1 RXRA ZNF439 NR3C1 EHF ZNF805 ZNF135 TFDP2 ZNF285 TBX2 SIX3 ZNF786 TP73 ZNF512 ZNF157 LMX1A SOX13 PLAGL2 GRHL1 ZNF506 ATF6 ZNF552 FOXB1 MEIS1 NEUROG2 ZNF433 HOXD12 ZNF514 SHOX2 SALL3 SP3 BARHL2 PKNOX1 RERE OVOL2 ZNF169 SIX2 ZNF701 HMX1 KLF9 HSF4 HIVEP3 GATAD2A ZNF618 SOX4 SOX18 TWIST2 FERD3L SP5 RBCK1 TOX4 INSM2 ZNF791 PITX3 SOX11 ZNF880 ZNF432 ZNF418 ESRRB ZNF577 AFF4 NR1D2 ARNT2 ZNF287 ELK3 ZNF770 HOXD11 ZNF488 SMARCC1 MYF5 ZNF284 ZFP14 ZSCAN5B ARID5A POU5F1 TET2 NEUROD2 BARHL1 ARID2 CIC ZNF532 E2F7 ZNF519 IRF1 NEUROG3 DEAF1 RAX ZNF823 ZNF239 MYT1 E2F1 ZBTB7A PPARG PBX2 NHLH2 ZGPAT ZNF584 NCOA1 FOXP1 TFAM ZNF341 HIF3A MTA1 ELF4 ZNF891 CNBP PHOX2B BCL11A ZNF320 HOXA5 HOXA10 FOXQ1 SIX1 ZNF280A GFI1 TFDP1 ZNF524 GLI2 ZSCAN26 TFAP4 TBX3 SLC2A4RG CPEB1 ZNF114 NR4A1 HES1 ZNF486 ZNF302 ZNF567 ZFX NR3C2 NFKB2 ZBTB39 NFE2L1 HOXB6 POU6F1 HMX2 RARG ZSCAN30 RFX4 THAP11 ZNF311 MEOX1 YBX3 YEATS4 TSC22D1 IKZF5 MLXIPL TSC22D3 MEF2A ZNF658 ZNF473 MAFA ZNF431 ZNF280D RUNX1 SOX10 PLAG1 FOXN4 HOXD10 ZNF81 JDP2 ZNF778 ZNF235 ZKSCAN3 NR1H3 NR2F1 CEBPZ ZNF687 ZNF708 HINFP ZNF487 ZNF680 ZKSCAN5 SP140 ATF5 MEF2B EMX2 MXD1 ZEB1 ARID3A HOXC8 FOXR2 POU2F3 ARNT ZNF202 NR2E3 LHX6 ZNF35 ZNF684 ZIK1 HNF4G HOXC10 REL ZNF214 ZNF639 HLF HMGB1 LIN28B POU2F1 ZNF793 RAG1 POU3F2 ZNF549 HEY1 ZNF148 PBX3 HOXA2 ZNF141 CREB3L2 GSX2 ZNF615 ZNF100 TCF21 SATB1 TBXT TFDP3 MXD3 FOXL1 ZNF419 ZNF34 IRF9 L3MBTL3 ZNF273 SP7 GATAD2B NR2C1 ZNF334 ZNF586 ZNF382 NPAS3 ONECUT2 EMX1 ZNF589 CUX1 ZFP69 ZNF414 ZNF528 JUNB TAL1 ATF7 ZNF518A KLF3 TBX20 ZNF429 ZNF493 ARID3B LBX2 POU3F3 LHX5 ZNF785 GABPB2 POU3F4 ZNF749 CREB5 RORC ZIC5 ZFP41 YY2 NKX3-2 ATF1 ZBTB1 ZNF134 MLLT10 MYOD1 ZNF112 FOXN1 ZNF667 ZFAT ZNF165 SPIC HOXB5 BSX NFATC4 BMAL2 CC2D1A PAX5 ZNF525 LCORL MBD1 DMRT1 IKZF1 ZNF48 ZNF23 ZNF610 HES2 ZNF629 PIAS4 GLI1 ZNF711 ZNF521 SETDB1 MYBL1 ZFP69B AEBP2 SETBP1 ZNF816 ZNF670 MYC FOXD3 ZBTB26 ZNF90 ZNF714 KLF1 HOXA1 VEZF1 ZIM3 HEY2 MGA EBF1 SALL2 ZBTB42 HOXC5 CTCF NR5A1 ZNF597 MAFB TP63 NFIC MIER3 ZBED1 ZNF43 LCOR ZNF557 NR2E1 HOXC12 ZNF783 ZNF716 ZNF534 GLIS3 ZNF585B TCF4 TERF2 MEIS2 E4F1 HAND2 PIAS2 AHRR CREB3 ZNF213 FOXC1 ZNF554 ZXDB AHCTF1 ZNF263 HOXB4 RLF GCM2 OTX2 STAT5A ELK1 CREBL2 ZNF444 ZNF468 ZSCAN18 SUB1 ZNF695 TSHZ1 ID4 RCOR2 POU6F2 LIN28A ZNF333 HEYL ZBTB49 ZNF395 ZNF195 ZNF76 ZNF121 LMX1B ZNF154 ZNF780A TLX1 ZNF212 ZNF620 ZSCAN29 ZNF83 PREB ZNF837 ZNF75A TBX15 ZNF750 ZFP42 FOXA3 ZNF274 NR2F2 SALL4 GATA6 POU2F2 HOXA13 ZNF596 NR1H4 NR2F6 ZNF250 NKX2-1 PAX9 PAX3 GSC ZNF85 NR0B2 HOXD9 IKZF3 ZNF587 ZNF19 RELB PGR PHOX2A ZNF174 FOXF2 TRERF1 ZNF619 FOXK2 ZNF343 SOX2 FOXG1 TFAP2B ARID1B ZNF33B IRX6 MECP2 ZHX1 HOXC9 PITX1 TFCP2L1 ZNF681 ARID5B ZXDC ZFP82 ZNF766 ZNF580 BACH1 HOXD8 PROX1 ZNF410 ZBED4 ZNF443 PITX2 ZNF460 KLF8 NSD2 ZNF790 HMGA2 EGR1 ZNF136 ZBTB12 ZBTB11 KLF4 POU3F1 PRDM2 BARX1 ERG ZBTB40 NR1D1 MLX FEZF1 AHR ATF3 ZBTB3 NKX3-1 ZNF566 MEF2C FOXP2 ZNF79 MAF1 ZNF266 GLI4 ZNF550 NKX2-6 NKX6-3 ZNF205 ZBTB2 IRF6 NHLH1 GATA3 GABPA ZNF184 THRB EOMES TEAD4 ZNF223 PRDM11 NR6A1 CEBPD FOXH1 BCLAF1

Column: 42003_2026_10614_MOESM4_ESM.xlsx-Supplementary_Data_8-Unnamed_2
Genes (1215): TCF4 KLF16 GATA6 HOXA9 NR0B2 HOXB13 HOXA1 NME2 CAMTA2 NR1H3 ZNF506 CUX1 SOX9 BCL11B FOXO4 ZBED1 ZNF502 ZSCAN5C ZKSCAN3 ZNF486 ZBTB2 STAT5A SMARCA1 GMEB1 SCRT2 E2F1 ZFP91 FOXN4 HNF1A ZNF713 ZNF584 SOX10 ZNF236 ZFP1 ZBTB14 PTF1A LHX6 PDX1 TWIST2 JAZF1 ZNF837 HOXC9 SMAD4 HOXD9 ZNF675 ZNF33A ZNF280A HOXD10 ZSCAN2 IRX5 ELF1 MAFK ZNF300 IRX1 ZFP14 ZNF438 EHF RUNX2 ZNF782 SPI1 YEATS4 ZNF18 SPDEF ZNF12 ZSCAN22 TBX5 KLF8 PAX6 ZBTB17 MYNN BCL11A CEBPZ WDHD1 ZNF510 JUN ZNF316 ZNF302 ZNF431 SOX1 TFE3 ARID5A RCOR2 WT1 HMGB2 ZNF507 MNT ZNF480 ZNF562 PRDM12 ESR2 RBCK1 SMAD5 ESRRB ASCL1 HBP1 ZNF101 GFI1 TBXT PRRX2 GLI3 CNBP ZNF670 ZNF468 ZNF41 BHLHE40 GATAD2A NCOA1 MBD3 ZSCAN16 RREB1 CEBPE ZNF697 MYC TRPS1 ZNF442 HOXB3 ZNF444 ARNT MTA1 ZNF217 OTX1 NKX2-1 RAX2 ESX1 ATOH1 LHX5 ZNF91 ZNF554 HOXD3 ZBTB42 RAX ZNF8 SPIC NFIB HNF4A NANOG SOX13 ZBTB35 ZNF496 FOXE1 TEAD2 ZNF449 ZFP69 ZNF621 ZNF292 SLC2A4RG SOX8 HSF2 VEZF1 HHEX THRA UBTF POU2F2 ZNF610 ZNF614 TGIF2 ZNF549 PKNOX2 GRHL2 HOXB4 TBX3 MZF1 NFRKB MAFB ZBTB7B NEUROG3 FOXF2 ESR1 E2F4 PAX8 EMX1 LEF1 NKX2-8 CASZ1 ARX THAP11 FOXP1 HNF4G ZNF582 ERF SP7 POU4F2 CEBPB HOXC13 HOXA4 ZNF202 GABPA ZNF214 ZNF567 DLX2 MXD4 NFAT5 GTF2I ZFP37 ZNF184 NEUROD2 ZKSCAN5 GSC CENPA SHOX2 NR4A1 ZNF512 IKZF3 NR2F1 ZNF786 BCLAF1 HOPX ZIM3 GATAD2B ZNF331 ZNF774 SMAD7 GZF1 ZNF592 MIER3 ZNF747 TOX4 TAL1 ZBTB20 ZNF564 FOSL1 ZSCAN5B POU3F1 HMGA1 ZNF407 TBR1 YBX1 ZNF485 ZFP64 TFCP2 RFX4 NFE2L3 ZNF581 ZNF714 ZNF552 ZNF846 RFX3 ZNF574 NSD2 L3MBTL4 RBPJ ZNF284 LIN28B SETBP1 ZNF324 SP2 ZFX NR0B1 EGR1 ZNF600 ZNF43 MAX HES1 ZNF114 ZNF491 ZBTB5 HIC1 TCF7L2 ZNF749 ZNF154 ZNF25 PITX2 ATF3 SP5 TRERF1 ZNF443 VSX1 NR1I2 GLIS3 ZNF571 PRDM15 DMBX1 ZNF544 ZNF79 FOXA1 HOXB1 NFXL1 HMX1 BCL6 SNAI1 ONECUT2 PAX5 POU5F1 GLI4 ZNF423 RXRA MYOD1 PAX7 RFX2 ZNF560 FOXC2 ZNF740 PRDM2 ZNF75A ZKSCAN1 ZBED4 ARID1B TBX2 ZNF174 ZNF143 ZNF706 SMAD1 TCF12 ZNF124 TSC22D4 ATF6 PRDM1 KLF1 ZNF317 ZNF418 BARX2 CDC5L ZXDC ZBTB39 ZHX1 LMX1A ZNF513 POU4F1 VAX2 ZNF135 MBD2 ZNF776 OLIG2 ZKSCAN8 NR6A1 EN2 SP140 NFATC2 ZNF484 TEF SATB2 MAFF LCORL YY1 MLXIPL ID3 HOXD4 PHOX2B ZFHX2 MLLT10 MTA3 ZNF44 MYOG FOXL1 RORC ZNF414 SALL3 XBP1 ZNF382 ADNP GLIS2 TBX4 JARID2 ZNF71 CPEB1 GCM1 ALX3 ZBTB48 ZNF133 PRDM9 ZNF157 FOXQ1 NCOR1 ZNF169 ELK3 AHR VAX1 ZNF92 MAF ELF3 ZNF335 GLI1 ZSCAN18 BATF PAX3 ZNF235 TCF21 ZBTB33 SP100 ZNF419 ZNF436 RFX1 MSX2 IRF3 ETV4 ZNF764 HOXD13 GLI2 ASCL2 OSR2 ZSCAN23 NFATC1 KHSRP ZNF501 ZNF597 ZNF565 HMBOX1 ZNF585B OVOL3 PITX1 ZNF320 ISX ZIC5 ZNF85 ZNF45 FOXG1 DEAF1 PKNOX1 ZNF512B POU6F2 ZNF141 NPAS3 SALL1 ZNF394 JDP2 EGR2 NKX3-2 ZIC4 CREBL2 LHX9 NKX1-2 HOXA5 LHX2 ZNF684 KLF7 CRX ETV6 NFIC ZNF695 ZNF540 FOXR2 TFAP2A SIX6 ZNF212 ZNF439 ZNF573 HOXD1 ZNF90 IRF8 ZNF555 NFATC4 SP3 POU3F3 ZNF483 TP63 CEBPG ZNF17 AHCTF1 ARID3B TBX19 ZNF880 NFYB LHX8 FOSL2 HOXC11 MXI1 ZNF37A MEF2A ZNF674 ID2 MYF5 ZNF354A FEV TCFL5 ZBTB1 SSRP1 SIX5 ZNF550 PAX1 MTA2 ZNF225 HES4 TCF7 PIAS3 NKX2-4 ETV1 ADNP2 CREB3 EN1 NFE2 HES2 FOXO1 IRX2 MYT1L ZNF558 ZNF708 HMX3 TCF19 ZFP41 PPARA ZNF460 TEAD3 THAP1 CAMTA1 ZNF682 ZNF433 LBX2 ZNF391 MNX1 ESRRG TSC22D1 FOXN3 CC2D1A ERG NR1D2 ZNF805 E2F7 NCOR2 PBX3 ZNF7 ZNF616 SOX14 LYL1 ZBTB49 FOXF1 ZNF737 NR2C1 TBX21 MAZ POU3F2 YY2 ZNF716 HLF ZNF618 PITX3 ZNF254 FOXN1 ARNT2 DACH1 NRF1 RELA ZNF362 CENPT ZNF473 MEIS1 ZKSCAN2 IRF4 GLIS1 DLX6 SOX21 IRF1 STAT4 IKZF5 ZNF430 ZBTB24 HSF1 TBX15 HOXC5 IRF5 DLX4 PROX1 STAT2 FOXP3 ZNF624 BMAL2 SRY MEIS2 MSX1 ZNF692 ZNF266 POU6F1 ZNF182 CDX1 PLAGL1 GBX1 DMRT2 ZNF140 ZEB2 MECP2 SOX12 BMAL1 ZNF134 NKX2-2 SNAI2 ZBTB8A ZBTB6 RXRG NR1H4 BARHL2 NFATC3 NKRF CBFB HOXA11 ZNF792 MLXIP ZNF671 SPIB HES6 HIVEP1 IKZF1 NR5A2 ETS1 FIGLA ZNF35 MYB ATF1 SP4 SFPQ SNAPC4 ZNF83 ZNF322 ZNF19 ZNF205 NR2E3 RFXANK SMAD3 KLF9 MTF1 ZNF793 PAX9 ZNF337 BATF2 ID4 ZNF736 HES5 MBD4 MEOX1 AHRR E2F6 ZNF620 ZNF750 PIAS2 E2F8 ZNF789 GTF3A SOX30 INSM2 KMT2C ZNF790 ZSCAN26 YBX3 THRB GATA3 KLF4 ZNF28 HEY2 CTCF ZNF667 ZNF577 ZIK1 ATF2 PBX1 ZNF334 FOXK2 PPARG CEBPD ZFAT KLF10 HMGB1 FOXC1 ZNF580 ESRRA ZEB1 CREB1 SOX18 SOX5 MXD3 ZNF658 ZBTB44 ZNF181 HIVEP3 AFF4 ZNF395 ZIC2 ZNF81 ZNF529 ZNF84 PIAS1 ZNF596 KLF13 CSDE1 ZBED5 ZNF426 ZNF384 ZNF623 SIM2 ZNF354C ZFHX4 CEBPA HIF3A RUNX3 IRF7 CREB3L1 OVOL2 ZNF232 ZNF383 ELF5 HOXB6 THAP4 ZBTB7A NR2C2 KLF11 ZNF518A ZNF780A GSX2 ZNF641 TFDP3 HMX2 ZNF267 FOXM1 RERE ZNF566 ZNF224 ZMIZ1 ZIC1 ZNF492 ZNF2 ZNF22 CLOCK STAT5B EVX1 SIX2 MYBL2 NPAS2 E2F2 ZNF777 RORA ZNF879 ZNF563 ZNF138 NR2F2 TBX22 FOXD2 ZNF677 ZNF493 PRDM6 TFEB ZSCAN30 JUNB USF2 SOX3 GCM2 HMGA2 KLF5 MITF HOXA6 TOX RUNX1 ID1 PROP1 RARG UNCX KLF3 ZNF280D ATF7 IRX6 ZNF711 ZNF263 ZNF24 FOXO3 ZFP69B SALL2 ZNF701 NFYC TGIF1 E2F5 HMG20B RFX5 PAX2 ZNF707 ZNF766 ZBTB40 ZSCAN29 ZNF432 ZNF223 STAT6 VDR HIC2 ZNF570 ZNF488 SMARCC2 TFAP2C ZNF273 ZNF454 DBP ZNF440 NR4A3 SOX15 SRF HOXC12 DLX1 GABPB1 ZNF30 FOXK1 POU2F1 FLI1 ZNF333 FOXH1 FEZF1 NFKB2 ZNF416 GABPB2 BHLHE41 GBX2 ZNF778 ZNF165 ZFP90 NEUROG2 PRDM14 ZNF445 AIRE ZNF891 GATA5 LIN28A HIF1A FOXB1 NR3C1 BSX ZSCAN4 ZNF622 ZNF257 TEAD4 DMRT1 ELK4 STAT3 SHOX FOXD3 ZNF808 ZNF121 EBF3 SMARCE1 ZNF211 NHLH2 ZNF784 SOX17 CTCFL NFE2L2 ZNF264 DLX3 NKX2-5 CREM SOX2 NR1H2 TLX2 ZNF281 ETV7 MAF1 ZNF611 HESX1 ALX4 GRHL1 ZNF687 TFCP2L1 MEIS3 ONECUT1 FOXJ2 ZBTB25 ZFP36L1 ZNF479 EMX2 ZNF146 ZNF534 ATF4 HMG20A ZFP42 MECOM NKX2-3 IRF6 BARX1 HMGXB4 HINFP ZNF770 ZNF587 MEF2D NKX2-6 EGR3 NKX6-3 ZNF404 BBX TBX20 E4F1 FOXA2 FOXI1 SATB1 ZNF662 NRL HIVEP2 ZSCAN5A ZNF521 ZNF629 HOXA13 SP1 ZNF783 HAND2 NR2E1 SIX3 KLF15 ZNF180 MSC ELF4 L3MBTL1 ATF5 SOX6 TP73 BARHL1 PATZ1 ZSCAN21 ZNF619 ZNF704 ZNF514 TFAP2B CREB3L2 NEUROD1 EGR4 ZSCAN9 IKZF2 HOXC10 NFYA PURA PGR ZNF77 MEF2C PLAGL2 ZFP82 ZNF548 HOXD12 ZNF280C TWIST1 ZNF34 ZNF680 ZNF148 ZNF155 ZNF248 ZNF860 ZIC3 PBX4 GATA2 TET2 RELB MAFA ZNF660 FOXJ1 HEY1 RARA HOXA7 POU4F3 FOSB ZNF324B GATAD1 EPAS1 ZHX2 SREBF2 ZNF615 ZBTB3 ZNF189 ZNF765 ZNF250 ZNF681 GMEB2 ZNF664 LRRFIP1 ZNF74 HEYL ZBTB26 ZNF730 ZNF239 NR1D1 DUX4 AFF1 LHX1 ZNF354B ZGPAT UBP1 IRX4 TCF7L1 NFIX PRDM11 ZNF285 CDX2 ZNF341 ZNF557 ZNF213 ARID5B IRX3 TERF2 TSC22D3 FOS ZNF799 ETV5 ZNF304 ZNF528 ZNF160 AEBP2 MYCN TP53 JUND SCRT1 HLX NR5A1 AR ISL1 ZNF613 ZNF595 IRF2 HOXB2 HOXD11 EBF1 KLF17 SUB1 SON ZNF3 ZNF589 ZNF260 HSF4 HOXA10 ZNF132 ZNF579 ZNF329 KLF12 ARID2 GRHL3 ZNF652 FOXA3 MYT1 LCOR ZNF525 LHX3 TFDP1 ZNF585A ZNF530 TFAM ZNF195 ZNF519 MBD1 TBX18 ZNF48 ZNF875 PAX4 ZBTB11 LMX1B ZNF33B CIC ZNF561 E2F3 HOXA2 TCF25 ZNF350 NR2F6 ZFP3 NKX6-1 ARID4B RBAK ZNF75D ZNF532 NR3C2 POU2F3 CREB3L4 PBX2 MEOX2 NFIL3 ZBTB18 SOX7 ZNF441 ZNF207 ARID3A HOXB9 ZBTB4 ZBTB16 ZNF287 ZNF222 ZNF57 ZSCAN31 RLF MXD1 ZSCAN20 PRDM10 KLF2 ZNF547 SIX1 PREB RXRB HDX ZNF318 ETS2 FOXP2 SETDB1 NR4A2 SREBF1 ZNF16 RCOR1 ELF2 HOXD8 TEAD1 HOXC6 ZBTB12 TFAP4 HNF1B RARB OTP NFE2L1 TCF3 ZNF136 NHLH1 ZFHX3 NR1I3 SALL4 GATA1 ZNF417 ZXDB USF1 TBX1 ZNF282 ZNF527 RFX7 DLX5 CREB5 MLX MYRF ZNF768 POU1F1 ZNF69 ZNF605 REL ZNF343 PLAG1 ZNF100 ZNF26 MIER1 ZNF627 ZNF669 L3MBTL3 PPARD ZNF175 POU3F4 HOXB7 BCL6B ZNF524 ZNF639 ZNF93 HES7 KLF6 MYF6 HOXC8 TLX1 FOXJ3 ZNF467 MGA REST ZNF112 TFDP2 ZNF487 RAG1 ZNF705G PIAS4 BACH2 ZNF429 ZNF511 HOXB5 MAFG NFIA ZNF791 SMARCC1 ZNF665 ZNF221 ZBTB21 HOXB8 ZNF10 LHX4 EOMES NKX3-1 SMAD2 MYBL1 BACH1 STAT1 ZNF586 ZNF649 TSHZ1 ZFP28 OSR1 KLF14 ZFP57 ETV3 GATA4 FOXL2 ZNF785 PRDM4 ZNF410 OTX2 HAND1 WIZ ZNF823 ZNF490 ZNF644 NFKB1 FERD3L ZNF654 PHOX2A ZNF626 ZNF23 ZNF425 ZNF543 ZNF816 ZNF76 SOX11 ZNF516 DDIT3 ISL2 ZIM2 GFI1B ZBTB10 ZNF283 ZNF274 ZNF311 BATF3 REPIN1 SOX4 MIXL1 ARID1A TTF1 ZNF366 TERF1 SIX4 ELK1 ZNF398 IRF9
